Paper: PMC4806604
Source: Rummagene, which extracts columns of genes from supplementary tables. Genes are given as human symbols even where the study used another organism, and not in the table's order.

Column: peerj-04-1837-s003.docx-0-Gene
Caption: RPKM (Reads per Kb per Million reads) values of the unigenes in the library (**Table S1**)  RPKM values for the nine selected genes in RNA-Seq data of Lilium regale after inoculation with B. elliptica.hpi, hours post inoculation  Click here for additional data file
Genes (5): RSAD2, GAPDH, SELPLG, TIPRL, PPIG
